Paper: PMC11812432
Source: Rummagene, which extracts columns of genes from supplementary tables. Genes are given as human symbols even where the study used another organism, and not in the table's order.

Column: v1.xml-Table_2-Unnamed_0
Genes (21): ANGPT2, CA3, CCL20, CCL25, CCL4L1, CCL5, CD40LG, CXCL11, FLT4, HAPLN1, NAGK, P4HB, PDXK, PES1, PGD, PLA2G1B, PPID, PPY, SHH, SPINT1, TNFSF9
